Paper: PMC10356901
Source: Rummagene, which extracts columns of genes from supplementary tables. Genes are given as human symbols even where the study used another organism, and not in the table's order.

Column: 41467_2023_40082_MOESM4_ESM.xlsx-Fig_6b-GPCR_ID
Caption: Source Data
Genes (156): ACKR3, ADCYAP1R1, ADORA3, ADRA1B, ADRA2A, ADRA2B, ADRA2C, ADRB1, ADRB2, AGTR1, APLNR, AVPR1A, AVPR1B, AVPR2, BDKRB1, BDKRB2, BRS3, C3AR1, C5AR2, CALCR, CCKAR, CCKBR, CCR1, CCR10, CCR2, CCR3, CCR4, CCR5, CCR6, CCR7, CCR8, CCR9, CHRM1, CHRM2, CHRM3, CHRM4, CHRM5, CMKLR1, CMKLR2, CNR1, CNR2, CRHR1, CRHR2, CX3CR1, CXCR1, CXCR2, CXCR3, CXCR4, CXCR5, CXCR6, DRD1, DRD3, DRD4, DRD5, EDNRA, EDNRB, F2R, F2RL1, F2RL3, FFAR1, FFAR4, FPR1, FPR2, FSHR, GALR1, GALR2, GCGR, GHSR, GIPR, GLP1R, GLP2R, GPR119, GPR183, GPR35, GRPR, HCAR2, HCAR3, HCRTR1, HCRTR2, HRH1, HRH2, HRH3, HRH4, HTR1A, HTR1B, HTR1E, HTR1F, HTR2A, HTR2C, HTR5A, KISS1R, LHCGR, LPAR2, LPAR3, LPAR5, LTB4R, MC1R, MC3R, MC4R, MC5R, MCHR1, MCHR2, MLNR, MRGPRX1, MRGPRX2, MTNR1A, NMBR, NMUR1, NPBWR1, NPBWR2, NPFFR1, NPY1R, NPY2R, NTSR1, OPRD1, OPRK1, OPRL1, OPRM1, OXER1, OXTR, P2RY1, P2RY11, P2RY12, P2RY2, P2RY4, P2RY6, PRLHR, PROKR1, PROKR2, PTAFR, PTGDR2, PTGER2, PTGER3, PTGER4, PTGFR, PTGIR, PTH1R, PTH2R, QRFPR, RXFP3, S1PR2, S1PR3, S1PR4, SCTR, SSTR1, SSTR2, SSTR3, SSTR5, TACR1, TACR2, TACR3, TBXA2R, TRHR, UTS2R, VIPR1, VIPR2
